Paper: PMC3045359
Source: Rummagene, which extracts columns of genes from supplementary tables. Genes are given as human symbols even where the study used another organism, and not in the table's order.

Column: 1471-2407-11-60-S1.XLS-Table_1_OM3_core_sites-Mutations_inlcuded_in_initial_OncoMap_Screen
Caption: Mutations in KRAS, NRAS, and PIK3CA were identified as outlined in Table **1**  Additional file 1Supplementary Table 1-3. Table S1: All mutations included in initial OncoMap screen. Table S2: Listing of mutations identified in initial OncoMap screening. 115 candidate mutations across 24 genes in 65% (47/72) of samples were identified. These were then ranked into two groups based on the mass spectrometric profiles and the likelihood that these represent true mutations referred to as conservative and aggressive "calls" which comprised 10% (12/115) and 90% (103/115) of possible mutations, respectively. Table S3: Candidate mutations across 12 genes (ABL1, APC, BRAF, EGFR, FGFR3, FLT3, KIT, KRAS, NRAS, PDGFRA, PIK3CA, MYC,) screened in hME validation assay on non WGA DNA using independent primers and probes  Click here for file
Genes (33): ABL1, AKT1, AKT2, APC, BRAF, CDK4, CDKN2A, CSF1R, CTNNB1, EGFR, ERBB2, FGFR1, FGFR2, FGFR3, FLT3, HRAS, JAK2, JAK3, KIT, KRAS, MET, MLH1, MYC, NRAS, PDGFRA, PIK3CA, PTEN, RB1, RET, SRC, STK11, TP53, VHL

Column: 1471-2407-11-60-S1.XLS-Table_2_candidate_mutations-Yellow_indicates_calls_where_1_candidate_mutation_call_was_made_in_iPLEX
Genes (22): ABL1, APC, BRAF, CDK4, CDKN2A, CTNNB1, EGFR, FGFR3, FLT3, HRAS, JAK3, KIT, KRAS, MLH1, NRAS, PDGFRA, PIK3CA, PTEN, RB1, STK11, TP53, VHL

Column: 1471-2407-11-60-S1.XLS-Table_3__hME_validated_mutation-Unnamed_1
Genes (11): ABL1, APC, BRAF, EGFR, FGFR3, FLT3, KIT, KRAS, NRAS, PDGFRA, PIK3CA

Column: 1471-2407-11-60.nxml--Gene
Caption: been identified in biliary tract carcinomas (for summary of mutations in BTC see Table **4**)  Mutational Spectrum of Oncogenes and Tumor Suppressor GenesCTNNB1/β-CATENINKRASBRAFEGFRPIK3CAERBB2/HER-2P16INK4ATP53SMAD4STK11/LKB1
Genes (7): BRAF, CDKN2A, EGFR, KRAS, PIK3CA, SMAD4, TP53
